Gene lists read by software from the paper's tables and supplementary files (Rummagene). Names were converted to human gene symbols, whatever the organism studied; row order is not kept.

Genes (6): ERMAP, COX5A, MITF, ADK, FLT3LG, CASP4
Column: jamanetwopen-e2355910-s001.pdf-0-State

Paper: PMC10865157
